Gene lists read by software from the paper's tables and supplementary files (Rummagene). Names were converted to human gene symbols, whatever the organism studied; row order is not kept.

Genes (10): KRT14, DSC1, DSC3, SERPINB5, DSG1, TYRP1, DMKN, CDH1, MAL2, LGALS7B
Column: jcmm0015-1564.nxml--Unnamed_3
Caption: 2–10. Of interest were the top 10 up- and down-regulated genes on day 7 (**Table 3**)  Fold change bins, up and down-regulated, for Ingenuity Pathway Analysis – biomarker data on day 0 and day 7. There were more genes exhibiting high-fold change on day 7 than on day 0SymbolKRT14DSC1LGALS7BDSG1TYRP1DMKNDSC3SERPINB5MAL2CDH1

Paper: PMC3823200
